Source: Rummagene, which extracts columns of genes from supplementary tables. Genes are given as human symbols even where the study used another organism, and not in the table's order.

Genes (23): ABCA7, ABI3, ADAM10, APOC1, APOC4, APOE, BCL3, BLOC1S3, CD33, CLU, CR1, DSG2, EPHA1, GRN, INPP5D, MARK4, MEF2C, PICALM, PTK2B, PVR, RELB, TREM2, TREML2
Column: fnagi-11-00337.nxml--Proposed_gene
Caption: and TREM2, these genes are involved in a wide range of immune related functions (**Table 2**)  Alzheimer’s disease risk-loci with proposed immune functionsADAM10CR1BCL3CLUMARK4APOC1CD33MS4A2 MS4A4A MS4A4E MS4A6ATREM2TREML2PICALMABCA7ABI3INPP5DBLOC1S3DSG2GRNAPOC4APOEEPHA1PTK2BHLA-DRB5-DBR1PVRRELBMEF2C

Paper: PMC6916654
